Source: Rummagene, which extracts columns of genes from supplementary tables. Genes are given as human symbols even where the study used another organism, and not in the table's order.

Genes (1960): DHTKD1, GARRE1, PCBD1, MLPH, NHSL2, IQSEC1, CITED2, NHS, ELF1, SLC22A3, ADRA2A, PLXNA2, ITGA3, MMD, LITAF, RNF115, CTBP1, FARP1, NIPSNAP1, FBLN5, CDH11, THBS3, MAOA, NFIA, CIRBP, AASS, NR1D2, NFIL3, ADAMTS2, DAAM1, TM4SF1, ANO10, PKNOX2, KLHL5, KCNG1, CTSB, MAP3K7CL, TP53, NDUFAF3, DENND6A, CACFD1, HLA-B, PLPP1, CFLAR, CDKN1C, PDGFRA, PRKD1, LTBP1, ARSL, IL4R, ADRA1D, TMEM35A, VSIG10, TOM1L1, PACS1, LMCD1, CYP39A1, HACD1, MID1IP1, SLC12A2, TM7SF2, DERA, PPIP5K1, PPA1, CEP170B, SUN2, SYT7, MARCKSL1, JADE1, RALGPS2, WIPF1, HIF1A, SAMHD1, ADCY9, NQO1, EMC10, FOS, SOAT1, PER2, EXOC6, CDKL1, EPDR1, RDH10, RASGRP1, PRRG3, DCHS1, BMPR1B, PTCH2, SRGN, GNPTAB, PREP, DIAPH2, GALNT10, MMP19, ADORA1, CNST, KNL1, PREX1, VASN, ROCK2, RACGAP1, SSBP4, TRIM8, RTN2, FKBP9, GAP43, CAVIN3, RBP1, FAT1, HIC1, SULT1B1, GALNT12, ABCA9, ZNF496, EMP1, JAG1, STRADB, KLHL29, NUF2, SAT1, ENPP2, SELENOM, OGN, MTMR11, VIT, KANK1, PLA2G4A, LBH, GASK1B, PITPNC1, ZNF536, TGFBR3, AMOTL1, SYNGAP1, IFI44L, EIF1, MMP15, SCD, RC3H2, DPP4, PER1, SLC7A5, LONP1, SOCS3, TINAGL1, FMNL1, APCDD1, ATF5, SOCS5, KLF9, COL6A2, SMURF2, TRIM45, RHOB, PXDC1, MARCKS, MFAP5, APLP1, UTP23, DDI2, SEZ6L, NLGN2, CD55, GPR137B, AMOT, OBSCN, SHISAL1, RGL1, PLA2G2A, KLHL23, RIN3, SHC3, NREP, TMTC1, SUSD2, SEMA3A, RHOJ, SLIT2, LRP1, PPP5C, LMOD1, ITSN1, PGF, LRRC32, PAPSS2, MEGF9, STEAP2, SEMA3D, SHMT2, NEDD4, HEBP2, SDCBP, TGFB3, TPCN1, ZMAT1, NIBAN1, KCNIP3, TMEM131L, LEPR, STXBP4, ETS2, FAIM2, EDIL3, DARS2, MBD6, SLC35F5, MACF1, EDEM2, HLA-E, MT1M, PTK7, RASL10B, SLC8A1, RASSF2, F2RL2, EHMT2, ALDH4A1, HUNK, SYTL4, UACA, P3H3, PRUNE2, TIPARP, ABCA7, AOX1, FLNB, BMAL1, PSAT1, FNDC3A, MACIR, CTHRC1, PDE3A, PDE7B, SSC5D, MAN1C1, IMPA2, SEMA3B, MGST1, PDLIM5, PIP, PHF1, PABPC4L, PCED1B, SPARCL1, PDE5A, AKR1B10, CYBRD1, SLC39A8, WASF3, HLF, GRIN2A, ECHDC2, DCLK2, NDFIP1, DPT, FOXO1, PTTG1, ATF4, IL34, MAT2B, SLC35F2, NEGR1, MYH9, CKS2, RASA1, CCDC68, IRF1, ADH1B, PHGDH, A4GALT, MYEF2, FOLR3, NCAPG2, VOPP1, COPS8, KIF14, FOLR1, ITGA6, ANKMY2, C7, DDIT4L, SPEG, SRGAP3, NOP56, LOXL2, OSBPL3, KIT, CDCA2, COL13A1, WNT2, MFSD2A, TSPAN2, SRPX2, TIPE3, YARS1, REPS2, CEP55, XYLT1, RAMP2, DISP3, ARHGAP26, ELOVL6, SEMA6D, APOB, PNP, ADAMTS1, MYC, NOP16, MACROD2, RTL5, CST3, DEPP1, TOP2A, LGALS3BP, CCN4, PKP4, POU6F1, NDC1, AKR1C2, RALA, GPD1L, SLC7A2, LHFPL2, HMGA2, ARL4A, TRERF1, SSBP3, SLC9A8, EPS8, DLG3, FZD7, SDK1, BAMBI, PTGER2, USP11, MEGF8, SGCB, GALNT15, STK17B, BDKRB2, BTN3A3, CDC37L1, LMX1B, CALCOCO2, FAM171A1, GALNT14, CLIC6, RAP1A, LRRN3, WBP1L, PPP1R12A, CCDC85C, RHBDD2, GLMN, METRNL, DIO2, TNFRSF19, INHBB, VSIR, ANO1, SLC40A1, GXYLT1, PDIA6, TMEM200A, ARMCX2, HECTD3, QRICH2, RFX2, LDB2, AMMECR1, GLCCI1, HINT3, ACTA2, DEGS1, ROR1, FER1L6, ANLN, PYGB, WNT2B, SACK1D, TIMP3, ITGA4, PLEKHA4, TRIM38, SGIP1, CACNB2, RHOBTB3, PAWR, EDNRA, ADAMTS10, CD200, ELOVL5, GRIA3, TSLP, WDFY2, COL24A1, RSPO3, ABAT, MFGE8, DBN1, KLF6, CILP, PCDHGC3, RTKN2, RNF187, PHACTR1, SCCPDH, ZFYVE26, TNFSF18, TXNIP, PPM1B, SVEP1, NRP2, MOB3B, SIPA1L2, PLEKHG5, NEXN, THBD, PSD3, ANGPTL1, PHACTR2, SAA1, TPX2, PLCB4, CD96, CRYAB, PRMT2, ZBED3, TPM4, ZBTB22, MCL1, RAB11FIP2, FOXN2, EML5, SLC7A6, ADAMTS15, PEAR1, IGFBP6, PTPA, SMAP2, PPP4R4, PPP1R3C, EXOSC10, VSTM4, C4A, GRIA1, HNMT, SOCS2, COL1A1, CCPG1, HMGB1, AFAP1, TFPI, JUNB, PRKG1, ARHGEF3, DNAJC6, UCHL1, LDLRAD3, RBL1, SPATA6, METRN, LRRC15, MKNK2, COLEC12, TXN, SSB, FMNL2, KIF20A, CCND3, PSRC1, RAB40A, SH2D4A, CP, CHAC1, ARHGEF26, C15orf62, PCK2, MPLKIP, TCEAL1, GALNT16, TNXB, CES2, MRPL49, FHDC1, ELL2, FAM13C, MYLK, RRM2, SRI, ANK2, PTCH1, LCORL, CTIF, TNS3, HGF, PRKAA1, PYCR1, ERVMER34-1, RAP2A, FMO5, SSH1, WDR77, IFNGR1, JPT1, PLXDC2, KCNT2, MTRF1L, CDO1, LRP8, TMEM106A, UBASH3B, CCN5, ITGA7, MTMR10, CCDC9B, MAPK14, MGP, PDE1C, CNKSR2, ETV1, TXNRD1, KIF11, C1orf198, SSH2, FBN2, PIK3C2A, HIF3A, NGF, GCHFR, RCN2, SAMD3, AGRN, SMOC2, CDH4, IGFBP3, EGR2, PAQR3, CREG1, IL17RB, NLRP1, NCAM2, ZNF512B, OMD, IL7R, RIMS4, GPR37, STEAP1, AFAP1L1, UBE2V2, APOL1, PIK3R1, CRACD, TM2D2, CCT8, RCBTB2, CHLSN, CHEK2, SGSM2, GABARAPL1, KIF20B, TENT5C, OCA2, PSIP1, ENDOD1, PRDX1, MAMSTR, TNFRSF11B, GLIS2, KIF18B, PLAU, GPRASP2, EDA2R, INHBA, RAB9A, CLDN11, RGS7, PTH1R, EPHX1, CCNA2, ROBO1, H1-0, KCNJ8, TBXAS1, MAMDC2, SYNPO2, PLAAT3, MAP3K8, NIT2, TENT5B, ASS1, MSI2, SHCBP1, EPHB3, ATP1B1, IL1RAP, ROBO3, HMCN1, RGS3, PRC1, PCGF2, WDR19, ABCB4, SLC7A8, CCDC80, ACER3, GMFB, BCAP31, JPH2, BCAM, ENTPD1, SEC22C, P4HA2, ZNF667, PLD1, SCRN2, GPX3, ITGA5, C1QTNF7, VEGFA, PCGF5, NTRK2, WNT5A, ZNF365, CDCP1, TMEM217, FAXDC2, SLC44A1, CRABP2, GM2A, XAF1, PIK3C2B, CDKN2B, MAPRE2, ALPK2, SAMD9L, PLCXD3, GLCE, G3BP1, PDK4, SDC1, TUBE1, DIMT1, RARG, ADCY3, OSR2, SERINC1, ERG, SCN9A, IRF2BPL, AGT, LSP1, SMIM43, LACC1, MAN1A1, LRRC2, ETS1, SORBS1, NRCAM, IGFBP4, NABP1, INTS6, PDZRN3, DBNL, LNX1, NISCH, HIGD1A, ROCK1, RPS6KA2, SMARCD3, AKIRIN1, DCN, ARMC8, ITGB4, EHBP1L1, AR, PTPN13, KCNH5, APPL2, GCNT1, LAMB2, NR3C1, LEP, RASGRP3, ATP8B1, HPS5, HMGA1, GYS1, NAV3, MRC2, MITF, CFB, TFPI2, SOX13, BCL2L1, EBF1, AP1S2, CYB5A, ATP9A, TTC28, ZNF668, NPL, PCDH9, CMKLR2, CXXC5, UBE2E2, ADH4, SCN2A, ADAM19, RBL2, UHMK1, SLC41A2, SAMD5, TFEC, DHRS3, FABP4, MCTP1, RIPOR3, ALCAM, C4B, CDH13, SH3PXD2B, MMP11, RPP40, SH3BGRL3, SBF1, CNTNAP1, SLC4A4, STEAP3, LMO4, SS18L2, PRAG1, CDC42EP2, USP53, EVA1A, ERO1A, DIXDC1, ABCA10, KCNN4, OLAH, QSOX1, JAM2, MDGA1, CASP1, SCARA5, GPC6, DOK5, IGF2, TMEM123, HES1, TGFBR1, SPART, ITGA8, SMARCD2, RGMB, HCFC1R1, HLX, COLGALT2, HPSE, ARAP1, NADK, PLCL1, RMDN2, C17orf107, MAP2, BICD1, MAF, PLXNA1, VAT1, SLC38A1, COL4A1, MMP12, GLRX, DSTN, ACSS1, STK11, THOC2, PGK1, DKK1, PBK, B3GALT2, ERGIC1, PCDHGA10, ANKRD28, NRG1, MID1, CEBPD, ENG, MELK, WNT5B, CDK1, BBS10, DPP3, MBP, BTBD19, LRRN4CL, NTN1, SH3BP5, SYNE3, ATP6V0E1, GRAMD1C, TLE3, FRYL, SHMT1, GTPBP2, SLC9A9, B4GALT1, KNSTRN, ALDH1A3, FAM107A, BHLHE40, ATXN2L, ADAMTS6, LARP4, CEBPG, NTM, MCM10, CREB5, AKAP12, TRANK1, TENM3, TNIP1, SMO, CKAP2L, APLN, DCAF13, GSR, HS6ST1, JDP2, PGPEP1, SEMA6A, PLXNC1, SETMAR, IFT122, EMP2, KIF23, TRIB3, TCF3, KBTBD11, ABCA1, YIPF2, SLC16A12, TMEM50A, CDC42SE2, VIM, F10, PRR5L, HDAC9, LAMA5, CNNM2, LARP6, FST, ARRDC2, PTK2B, TMEM86A, UGP2, TALDO1, ITGBL1, CACNB4, SOX4, MDK, SH3RF2, TENM4, MEX3B, HRH1, MXRA5, MTSS1, MX1, TRNP1, KCNK6, NR4A3, ARHGAP17, COBLL1, ARHGAP11A, HIP1, TFEB, SGCG, PFN2, KLHDC7B, CAV1, ZNF438, CARD10, CARS1, ELOVL2, ARSK, OGFRL1, ZC3H12C, SEC61A1, ARL6IP5, KDM6B, CUTC, MOB1A, MTHFD1L, C3, AHNAK2, SLC2A10, NLN, DEPDC1, SCAP, POSTN, HSD17B11, ATP1B3, MAP4K3, ROR2, RAB6B, NFYB, EOGT, LEPROT, SERPINE1, SERPINH1, GK5, EVA1C, ZBTB16, RAB20, B4GALNT3, MGST2, ZNF395, RAB11FIP1, TLR4, SLC14A1, TMEM192, EPHB6, STS, GPN3, AJUBA, SFPQ, MRPS6, FUCA2, CAT, LTN1, GLG1, PCSK6, RUNX1, SOX9, CABCOCO1, DUSP6, SLC19A2, ADAMTS8, PCDH19, IVNS1ABP, TRIM14, TSHZ2, SLC39A10, ALPK1, DBP, SOD2, ECE1, DNAJB4, ARHGAP28, UGCG, SH3RF3, MFAP2, ING2, AFF3, PMEPA1, CHEK1, RRAS2, ARPC1B, SELENOP, SSTR1, NID1, CCDC92, CHCHD7, CTSC, CPAP, ALG2, CIC, MT1X, CMTM6, COXFA4L2, DTNA, BTN3A1, PDPN, TANC2, ETHE1, PENK, AK4, CDC20, IL1R1, STIM1, IGF2BP3, PRRG1, PCOLCE, SECTM1, BDNF, RGS22, SMOC1, ACSL1, MTERF3, TNFAIP2, TGFBR2, IL6, MIS18BP1, ARHGAP31, ADA2, FPR1, TRAK1, MAD2L1, POU2F2, EZR, ARMCX6, FOXO3, CDC14B, SMAD1, SAMD12, PLTP, ARHGAP20, CHPF, GATA6, SLC9A7, GPX4, FAM168A, SF3A2, RHOBTB1, RASSF9, SPATS2L, DDX21, HSPA4L, ARID5A, HECW2, HSBP1, CCDC13, PRX, KLF13, CPXM2, STK24, PARP9, RWDD4, CIT, HIPK3, NOP2, ANKRD1, SESN1, KCNC4, ATP10A, CPZ, FOXP1, ATP8B4, BOK, IRS1, EVC, CORO2B, SEL1L3, FAM110B, SPON1, LDLR, KCTD7, STOX1, MT2A, HMGB2, TM2D1, SLC7A1, NATD1, LDHA, TPBG, CPPED1, ANGPTL5, DGKI, ARLN, RNF207, SORBS2, OXTR, PLPP3, GRIP2, COL22A1, ACSS2, CXCL1, LHFPL6, MYO1D, QPRT, ANTXR1, AMIGO2, BRCA1, COX11, ANPEP, LPIN3, PDCD1LG2, TMEM184C, PALMD, MN1, FHL2, FCRLA, LAMA2, ROGDI, FSTL1, MTCL1, ISM1, ARHGEF2, SQOR, CXCL6, NYNRIN, ZBTB18, CCDC69, NAMPT, OSBPL5, FRMD4A, LIF, CERT1, SMAD6, ANKRD29, SLC1A3, ABCA3, PLEKHH2, ACSL4, CORIN, TPD52L1, TMEM165, GNPNAT1, ANGPT1, CHD9, ADGRG2, PXK, SMPDL3A, GAS7, CFI, CLDN7, CCN1, NDC80, CAVIN4, CREB3L1, BTG1, ABCA2, CHDH, CENPU, MAZ, LYNX1, MYOC, DOCK11, DPYSL3, UBE2E1, PIK3CA, KRT19, NRSN2, RAN, CENPE, ENPP1, EBPL, ADAMTSL1, ADGRB2, C1QTNF1, ZHX2, TCEAL9, ENPP5, PLXDC1, PTPN11, ATP5MC1, TRAFD1, ADIRF, TSPYL2, UQCRC1, FLVCR2, CXCL12, FNBP1L, GATA2, FAP, GAB2, THSD4, ZFAND3, TNIK, KIAA1217, CLIP2, RBBP8, TACC2, PRELP, FAM167A, SERPING1, GPM6B, RELN, RTN3, NPTX1, LRSAM1, TNFSF13B, HIVEP2, TMX1, IL32, OLFML2B, PRKAG2, ANXA2, PALLD, ALDH2, SNAI2, RASL11B, SLC26A6, TEF, MAN1B1, MCOLN1, FZD2, TRIP10, UNC5B, C6, PRSS23, COTL1, ADAMTSL4, KRT18, ADAMTS12, GREM1, C1orf21, ELAPOR2, ZMYM3, CNOT8, TANK, SULF2, PTGS2, PHOSPHO2, CLIC2, WIPI1, HMMR, LGMN, PLA2G4C, ZEB1, FZD6, PPM1E, SLC25A27, FTSJ3, C10orf105, PRSS12, ADAMTSL3, FBXO32, ABCA8, UBE2H, SRPX, CMBL, FZD4, PER3, DDAH1, PRPSAP1, CHST7, PRICKLE1, EFHD1, BNIP3, NEK10, FRMD5, ADARB1, PSG1, IER2, MYADM, RBBP7, CAVIN2, ADM2, KIF4A, CYCS, SLC38A2, DAB2IP, TAPBP, KIAA1755, GPD2, REV3L, TMEM245, MMP1, RRP9, OTULINL, NAV2, ARL4C, LIMA1, PLAAT4, PKD1, DCUN1D3, ANKRD11, SIGMAR1, CFH, CPA4, PMP22, RHOBTB2, TMEM65, PLEKHA2, DDAH2, CBR4, DHX15, ABCC2, PLOD2, ENO2, EEIG2, LIPH, SEMA6C, NR2F1, PPP1R12B, LRIG1, SLC25A23, PCSK9, LGALS1, PKIA, ANGPTL7, SLC12A8, CD44, PPP2R5A, DNMBP, MCM4, MIGA1, ELOVL3, CORO6, BNIP3L, FABP3, STK32B, LTBP4, CNIH4, EPRS1, JAK2, AEBP1, TNFRSF21, CES1, KCTD16, YWHAH, RPL22L1, LRP5, ACKR3, PGD, PLPP5, ACLY, ADAM9, SPATA18, CDK15, PAG1, ABCA6, LMO3, PTPN18, DAGLA, JUN, FDXR, MX2, TCIM, EEIG1, CERS2, RAB30, COL15A1, UTP3, ATOH8, GUCY1B1, TBC1D4, DMD, LYPD1, SLC26A11, MMP7, SIX1, ADAM12, TMEM106C, GDF15, ELN, GUCY1A2, CHRDL1, NTNG1, IL6R, HSPB7, CDKN1A, PRDX6, SLC44A2, RARRES1, AKR1C3, KIF13A, ADAMTS14, TMEM26, KRT16, NFE2, B4GALNT4, UBR3, APOL2, GPRASP1, ZBTB12, TP53BP1, RFNG, P3H2, PTX3, CSPG4, CLEC2B, NDUFS5, SLC1A2, IL11RA, LMNA, EPHA2, RAP2B, PIMREG, LAMTOR5, STARD7, CSGALNACT1, SERTAD4, PHLDA3, MGRN1, CD34, CDK14, MATN3, OLFM2, SYNJ2, IGSF10, TCTN3, NCKAP5, CCDC102B, NPTXR, CCNB1, PRSS35, HSPG2, CDC6, NUDT16, PLAGL1, TOGARAM2, ENO1, NTRK3, AIG1, NUDT4, KCNK15, TMEM64, ADGRA2, PON2, NUSAP1, SALL1, PDP1, SLC36A4, TP53I11, COL8A1, ASB5, IGF2BP2, MAST4, RHOU, MBNL2, FILIP1L, PKIG, SLITRK1, NDRG1, PLAT, LRRN2, RCAN2, DDIT3, CLCA2, APOD, PI16, EXOC7, GGH, KCNIP4, SLC16A4, GRAMD2B, ZMIZ2, GBE1, ABCC1, PIK3IP1, AHRR, CA12, DAG1, CSTF2T, CLCN4, LTV1, LUM, PRKCE, RIMS3, PTGFRN, SETD1A, MOV10, SRM, NFKBIA, ZNF827, EPS8L2, TRPC6, ITPR1, APBB2, STON1, CIBAR1, VCL, MEST, DUSP1, ATXN1, LRRC17, OTOGL, SPECC1, EGFL6, TRPM3, TCF7L1, TEX2, ABCC3, EMC7, ADI1, PTGS1, GXYLT2, KIFC1, DYRK1B, PCYOX1, XPOT, SYT12, BRIX1, CYFIP2, CSRP2, ZNF106, ABHD5, ZBTB1, FANCI, EHBP1, ZFP64, BCL6, HSD3B7, MARK1, ZFP36L2, UBL4B, TCEA1, PRDX3, ANG, CAND2, CAP2, KCNE4, PTGIS, PISD, NFKBIL1, SEMA5A, HSD11B1, RFLNB, ALG5, FHAD1, MTERF2, RELB, LRP3, HERPUD1, DPYD, PCSK5, GALNT5, TRAM2, STOM, SEL1L, CHST2, ARSI, UAP1, DEPTOR, FLNC, ERRFI1, DUSP10, SULF1, SLC25A32, OSBPL10, CNTN1, CDCA8, EDEM3, EDN1, SORCS2, PNPLA8, PID1, FLRT3, TMEM164, WASHC4, EIF4EBP2, FRAS1, SH3D19, TMT1A, GSTT2, PAPPA2, ABHD8, PCDH7, ZHX3, PKP2, MYH10, MTOR, GADD45B, CACNA1G, LPAR1, TRO, NNMT, NAP1L1, LPAR6, RARRES2, HSPB1, ISYNA1, BGN, TXNDC15, APOL3, IL33, MT1E, STRAP, GLDN, GLA, ST3GAL5, DDIT4, GNG11, GTPBP4, THBS2, ITGA10, ALDH1L2, PIDD1, PODN, FMO2, DRD1, FRMD6, SMG6, B3GALNT1, MPHOSPH6, CHST15, DACT1, UROD, KANSL1L, TCEAL3, SYNE2, ANXA6, COL7A1, FLRT2, IER3, PTPRK, CCDC71L, PAMR1, HHIP, PNRC2, GGT5, HIPK2, RCL1, MMP2, SLC1A4, FHOD3, FIBIN, ATP6V0E2, TSPAN11, NOTCH3, ME3, EMC3, SLIT3, CD302, STC1, BMP2, HSPA9, ALDH1L1, TMEM98, BLM, IL16, FMO3, TRIM69, HSPA6, TBX18, PELI2, RAB8B, EML4, ID4, GFRA1, ACACB, GUCY1A1, NSD2, ARHGAP42, STMN3, STEAP1B, GFPT2, TSHZ3, BIRC5, VLDLR, RAI2, KLHDC8B, CHAC2, LSAMP, FAAP100, DUSP5, RIN1, FAM107B, CTPS1, TRAK2, LYST, SLC1A1, TMTC2, ADGRD1, MINK1, SCUBE3, PPARGC1A, COL6A6, LIPA, MYBL2, SPIN1, CAV2, IL17RD, TUT7, PPP1R26, CLSTN3, MKI67, WARS1, NFE2L2, GBP3, EPB41L2, CRISPLD2, RAI1, RASD1, GSN, THAP7, CYP24A1, CHI3L2, NUPR1, VCAN, PTPRB, CNN1, ANK1, SLC7A11, UBIAD1, ZFP36, TGFBI, CLIP1, KY, PHC2, GPR153, CARMIL1, NKD1, ALDH6A1, KAZN, NBPF1, SEC14L2, SALL2, FRY, TMT1B, PCNX2, ABI3BP, FSTL3, OLFML3, EXOSC6, CCDC148, NFIX, STXBP6, EMILIN1, F3, SLC4A7, CYS1, KDSR, ADRA1B, TARS1, AARS1, SPCS3, HNRNPAB, TACC1, RGS4, THY1, PIEZO2, SPTSSA, SLC6A9, ZNF219, BCL3, KCNE1, MEGF6, SAP30, CBLB, PHLDB3, DHRS1, THRB, CACNA1C, PTPRF, ARHGDIB, ANGPTL4, EYA1, GBP2, STC2, DLGAP5, ABHD3, CDH20, BEX3, S1PR3, SLC31A2, JMY, BNC2, COL14A1, AP3M2, CENPF, NFXL1, ITPKB, CEMIP, IRS2, GPSM2, TTF2, CMKLR1, SCPEP1, DSEL, GEM, PACSIN3, CDH6, HACD2, TRIM35, TCEA3, PLIN2, SIGLEC15, NCAPH, SFRP4, PTGR1, MAT2A, LPCAT3, AKR1C1, GBP4, DMGDH, TMEM132A, ITGA11, PIK3R3, ST3GAL2, PRODH, NMT2, TJP2, CELF2, HSD17B4, ANKH, CPE, TNFRSF10C, TSC22D3, ST6GALNAC5, EGLN3, EPB41, HERC3, FGD4, NEDD9, FKBP5, PPP1CB, FBXO30, KITLG, CENPK, TET3, ULK1, CELSR2, CADM1, EMX2, ITIH5, IGFBP2, PHLDB2, DHCR24, ARL10, DOCK1, NEK11, MYPN, VTN, CARD6, ESCO2, FAM20A, GPER1, STARD4, CBFA2T2, KRT8, C9orf72, HAUS6, MET, FRRS1L, RTL10, NCAPG, CHN1, BUB1B, NEK2, MAP2K6, RGCC, SLPI, CEP126, PTEN, RANBP3L, ID1, MAPRE3, YIF1B, SPRYD7, LAMB3, TMOD2, TNFSF10, SNX30, C1GALT1, MMP16, PRKAR2B, IARS1, SYNPO, GPRC5B, BDKRB1, DRC11, MRPL24, KCTD3, PLK3, TMEM130, TFAP2A, UBE2D4, LGR4, SYNGR2, SLC7A14, IRAK1, HMGN3, TMOD1, NAALADL2, SESN2, EYA2, NCOA3, ANGPTL2, SNX9, CRYL1, TMEM150A, SERAC1, SDC3, PRG4, AKNA, STAT5A, ASNS, PLEKHG4, KCTD9, TNFSF11, CTSL, GSDMD, FADS2, MAP1A, SLC35D1, MDFIC, NCOR2, EXT1, SGO2, TTC3, CCNE2, JADE2, SLC17A5, DRAM1, NXPH4, PDGFD, EGR3, PFKFB3, USP33, GPRC5A, CXCL8, USP46, ENOX1, BLTP3A, F2RL1, PLCL2, STEAP4, MSC, CDYL2, ECHDC1, MORF4L2, SREBF2, PRKG2, RAB3B, PSD4, TMEM45A, TSPAN5, CRLS1, TCEAL4, DTX4, PSG5, SLC7A7, PDLIM7, RASL11A, TP63, PPM1F, TULP4, SLC2A4RG, SERPINE2, SPTLC2, DNM1, CPM, PPM1K, INHBE, CPXM1, KLF15, STK3, CDH10, PLA2G5, CD82, CA13, NUDCD2, GDF10, TSHZ1, SLC43A2, CLSTN2, IRAK3, TNRC18, ICAM1, ZCCHC14, JCAD, S100A4, C14orf132, BBC3, RALY, GLUL, CCBE1, DTX3L, C1QTNF2, ABCF2, IGDCC4, TCF12, GDF5, TNFAIP3, GREM2, CSDC2, ADCY4
Column: iovs-67-2-13_s003.xlsx-SuppTable6_SC2Days_HighConfDEGs-symbol

Genes (394): ABCC3, PLEKHA4, GASK1B, GALNT5, APOD, TRNP1, SHISAL1, COL13A1, FKBP5, CLCA2, APOL1, SERPINE2, PIEZO2, B3GALNT1, PLXNA2, C1QTNF7, GNG11, CAT, FOXO3, GALNT12, NTM, ELAPOR2, PCDH9, WBP1L, PTK2B, THY1, ADARB1, GPD2, PPP4R4, EGR3, STC1, CPPED1, ACSL1, BDNF, EDIL3, SLC4A7, GAS7, ADAMTS6, BEX3, NFKBIA, LIF, DUSP10, SULF1, SOCS2, RGMB, DDIT4L, NRP2, TP53I11, DNM1, SLC14A1, JAM2, CACNB2, GRIA3, SYNE2, NREP, NKD1, CHST15, GPER1, VEGFA, CAVIN3, NFE2L2, SVEP1, OLAH, TM4SF1, MXRA5, FAM107A, ARHGAP20, SAMD5, PDE5A, CSGALNACT1, NR4A3, BGN, CARMIL1, HIPK2, DCHS1, DBP, NEDD9, RARRES1, LHFPL2, FLRT2, MMP11, HLX, RHOB, POU2F2, MEST, KLF13, ZHX3, ADAMTS15, CIT, DERA, ARMC8, PCK2, AKR1C2, PIK3R1, MCL1, GADD45B, MORF4L2, LSP1, LDHA, LMOD1, MDK, BDKRB1, HSD11B1, DHCR24, SERPINH1, EVC, JCAD, DUSP1, PTGIS, NOTCH3, SLIT2, CELF2, FRMD5, PER3, DPP4, GDF15, LDLR, LPAR1, CTIF, ACSS1, LMX1B, CHI3L2, SERTAD4, FBN2, FSTL3, ITGB4, ETV1, REV3L, CALCOCO2, TRIM8, PTGR1, ADAM19, RAP2B, IGFBP4, GGT5, IMPA2, IRF2BPL, SOCS5, CUTC, KIAA1217, CRISPLD2, IGFBP3, PXDC1, CFH, HERC3, BTN3A1, ZFP36, FBXO32, TEX2, TSLP, GRAMD2B, NDC80, ALPK2, NHS, ADH1B, ABCA1, GALNT15, ARSI, CCND3, BCL3, MARCKSL1, KIF4A, CTHRC1, JPH2, PLIN2, P4HA2, SLC39A10, HINT3, ALCAM, FLNB, JADE1, RPS6KA2, FAM13C, MYOC, MAPRE2, SSB, ITGA10, BCL2L1, KCNN4, SLC12A2, AKR1C3, OCA2, GREM2, KRT18, GFPT2, SEC14L2, AHRR, TGFBI, ANGPTL7, EPHB6, TCEAL4, ACTA2, HSPB1, DMD, SEMA3A, PYGB, PID1, NEK10, GBP4, CEP126, KITLG, MET, EXOC6, SFRP4, HHIP, GLRX, NNMT, GUCY1B1, MYPN, ADCY3, FRMD4A, FPR1, ATP10A, ITGBL1, TSC22D3, PTCH2, ELOVL6, SQOR, NR3C1, MAF, IL34, TCF12, CMTM6, NUDT4, KCNK6, SLC16A4, PSD4, TMEM130, SERPINE1, DDAH2, FAM20A, SUSD2, WDFY2, ASS1, FILIP1L, PDK4, AP1S2, RUNX1, RAB11FIP1, ADAMTSL4, DPYSL3, SAMD3, RFLNB, LITAF, ABHD3, LRRN4CL, DLGAP5, SEMA3B, ANXA2, IRAK1, COL8A1, BMP2, MTMR11, PGD, OGN, EEIG2, F3, THBS2, GAP43, IL6R, PRSS35, PKIA, PKIG, SCN9A, SEMA3D, CHEK2, LRRC32, TNIK, SOX9, CORO2B, PAMR1, CD200, ARL4A, GPRC5B, CDH6, PRPSAP1, ITSN1, GCHFR, PLCB4, SRPX2, PLPP3, TFPI, ELOVL2, WNT2, MFSD2A, IL17RD, STC2, NMT2, CTPS1, C1orf21, OMD, HMCN1, RGS3, KLF15, TCEAL3, SSC5D, FZD4, ITGA5, RCAN2, CCBE1, FRAS1, PDE7B, RAB3B, ARL4C, SLC44A1, COL14A1, FMO3, TPD52L1, DNAJB4, UGP2, CNTN1, CHAC1, NID1, SOX4, DTX4, SLC7A8, AOX1, NAMPT, ABCA6, LUM, FZD6, PER1, ANKMY2, CAP2, PIK3R3, PKP2, TXNRD1, MMP16, WNT5B, TMTC2, KCNE1, SLC12A8, ATP8B1, POSTN, TMEM35A, WNT5A, SDC1, CREB3L1, SCD, AFAP1L1, ACLY, TENT5B, RDH10, SGIP1, ANGPTL4, LMCD1, GPR153, JMY, MAOA, TNFRSF11B, MT2A, TJP2, HIC1, TMEM200A, MMP2, TNFRSF21, RTL5, NBPF1, DDIT4, PI16, DUSP5, SELENOP, CXCL12, GLUL, PEAR1, STMN3, TBXAS1, AHNAK2, GFRA1, ALDH4A1, HSPB7, MRPS6, HPS5, KLF9, ERRFI1, MAP4K3, SEPTIN4, RHOJ, VIM, PITPNC1, TMEM106A, STK17B, LRRC17, TMOD2, TENT5C, GARRE1, SYT12, ID4, NCKAP5, FST, B3GALT2, LACC1, VCAN, EVA1A
Column: iovs-67-2-13_s003.xlsx-SuppTable9_TM-SC-2Days_CommDEGs-ID

Genes (397): CLCA2, MAOA, PI16, SERTAD4, ALCAM, EPHB6, JMY, EXOC6, MRPS6, IL17RD, CALCOCO2, ITGB4, CREB3L1, ARHGAP20, HSPB1, STK17B, GCHFR, ITGBL1, PCDH9, HERC3, SLC16A4, PTCH2, TM4SF1, COL8A1, IGFBP3, RUNX1, BEX3, MEST, THBS2, APOL1, FRMD5, RGS3, HMCN1, BDNF, CFH, SLC12A8, BGN, ERRFI1, GPRC5B, WDFY2, TNFRSF21, ELAPOR2, CCBE1, SERPINE2, KLHL23, ACLY, ACTA2, MTMR11, SOCS2, FILIP1L, VEGFA, PKIA, ARL4C, ADAMTSL4, SCD, NBPF1, SAMD5, KCNN4, PIK3R3, FKBP5, SSC5D, MT2A, ATP10A, ANXA2, GAS7, MFSD2A, POSTN, NCKAP5, CELF2, AHNAK2, CXCL12, NFKBIA, SULF1, RAB3B, TMEM35A, AHRR, DUSP5, COL13A1, LITAF, SDC1, SCN9A, DPP4, STMN3, SLC7A8, GNG11, PITPNC1, OGN, DERA, HSPB7, CORO2B, TPD52L1, GUCY1B1, LHFPL2, NRP2, ITSN1, SOX9, FZD4, KCNK6, CTIF, DBP, VCAN, HINT3, ADARB1, CMTM6, CTHRC1, BMP2, CTPS1, PTGIS, DUSP1, THY1, TGFBI, KIF4A, STC2, PLIN2, FST, FAM20A, CNTN1, SUSD2, ALPK2, ITGA10, PCK2, ARL4A, PIK3R1, SEMA3D, SLC44A1, TENT5B, FBXO32, OLAH, ZFP36, SHISAL1, ALDH4A1, GLRX, DMD, ADAM19, DDIT4L, DDAH2, DTX4, PKP2, TBXAS1, LMOD1, BTN3A1, ATP8B1, TFPI, CUTC, TCF12, MORF4L2, FZD6, GPD2, NKD1, SRPX2, PTGR1, JPH2, POU2F2, PTK2B, WNT5B, ABCA1, OCA2, FSTL3, IMPA2, RAB11FIP1, DHCR24, ID4, NR3C1, CARMIL1, SELENOP, LACC1, KITLG, GBP4, SEMA3B, PEAR1, GRIA3, PYGB, AOX1, PKIG, ANGPTL7, BCL2L1, DCHS1, FMO3, NNMT, FAM13C, MET, MCL1, APOD, GLUL, PDE5A, DPYSL3, NDC80, MARCKSL1, DNAJB4, HLX, SYNE2, WBP1L, SLC39A10, LRRC17, ELOVL2, SGIP1, EVC, SERPINH1, AKR1C2, ADH1B, BCL3, LMCD1, NAMPT, CRISPLD2, ANGPTL4, ELOVL6, PIEZO2, PLXNA2, NOTCH3, FLRT2, CDH6, PRPSAP1, CHEK2, FRAS1, FBN2, IL6R, ADAMTS6, NMT2, PID1, DLGAP5, LUM, TMEM130, DUSP10, NTM, NEDD9, GRAMD2B, TNIK, CEP126, MXRA5, WNT2, TENT5C, FLNB, AKR1C3, SYT12, TSLP, MMP11, GADD45B, IL34, GALNT5, NID1, TMTC2, MMP2, MYOC, GFRA1, EVA1A, HHIP, ITGA5, LSP1, OMD, RCAN2, ADCY3, GASK1B, KRT18, TEX2, KIAA1217, KLF15, ARHGAP42, TRNP1, SEC14L2, PLEKHA4, EGR3, RGMB, MMP16, TMEM200A, RHOB, GALNT15, BDKRB1, C1QTNF7, GALNT12, PER3, ABHD3, GPER1, RFLNB, SOCS5, JAM2, B3GALT2, TMOD2, FOXO3, CHST15, ARMC8, CHAC1, TJP2, CHI3L2, ZHX3, CPPED1, SVEP1, NHS, SSB, COL14A1, TSC22D3, SEMA3A, PAMR1, LDHA, ETV1, CCND3, EDIL3, AFAP1L1, AP1S2, VIM, TRIM8, TP53I11, CAT, GDF15, SAMD3, REV3L, NATD1, TNFRSF11B, RPS6KA2, SLIT2, PPP4R4, LIF, MDK, B3GALNT1, GREM2, PRSS35, MYPN, RAP2B, TCEAL3, ARSI, P4HA2, CSGALNACT1, RDH10, LPAR1, STC1, GGT5, HIC1, KLF13, SOX4, PGD, CD200, GFPT2, HSD11B1, DDIT4, CAVIN3, NFE2L2, KCNE1, ADAMTS15, TXNRD1, IRAK1, JADE1, RASL10B, LDLR, LRRC32, SLC12A2, SFRP4, SQOR, RARRES1, PDE7B, UGP2, NEK10, FRMD4A, FAM107A, GARRE1, CIT, C1orf21, MAP4K3, ABCC3, IGFBP4, ANKMY2, NR4A3, SLC4A7, SERPINE1, HIPK2, SLC14A1, CAP2, JCAD, ASS1, WNT5A, NUDT4, RHOJ, HPS5, PLCB4, MAF, PER1, DNM1, MAPRE2, EEIG2, ACSS1, PXDC1, TCEAL4, PDK4, ABCA6, FPR1, KLF9, NREP, F3, IRF2BPL, RTL5, GAP43, PSD4, TMEM106A, ACSL1, LMX1B, PLPP3, GPR153, CACNB2, LRRN4CL
Column: iovs-67-2-13_s003.xlsx-SuppTable9_TM-SC-2Days_CommDEGs-gene_name

Genes (244): TEAD1, SEC14L2, TNFRSF12A, CACNB2, ARID1A, ARHGAP26, KRT18, DCUN1D3, CHSY1, ALCAM, AGFG2, WNT5A, SLC4A7, IRS2, BMP2, SORBS2, TNFRSF21, FOXO3, AMMECR1, ANKRD6, NGF, TACC1, PTX3, GPR63, GNB4, LONRF2, ARMC8, PCDH10, CBR3, TSLP, FBXO32, GAB1, CLDN1, KLF7, ABHD2, DGKH, ACSL1, GARRE1, FBXL3, SUSD6, YPEL2, PLK2, KLHL4, VEGFA, TLE4, IL6, RGMB, FOSL1, NR1D1, ATP8B1, RASAL2, IRAK3, REPS2, PISD, PXYLP1, CERS6, NEXN, PIK3R3, MYO10, CDC42EP1, THBD, ROR1, FAM124A, PITPNC1, VCAM1, ABCD2, TOM1L2, KLF9, EPGN, EVA1A, PDK4, FKBP5, PITPNM2, NT5DC3, FAM222B, TIPE3, NAV2, SETBP1, CCL7, IL6ST, MYPN, DUSP6, SLC19A2, STC1, TNFRSF11B, PLPP3, CCL2, SLC2A3, PFKFB3, ASAP2, FOXO1, RASL11A, MOB3B, IMPA2, LMCD1, SSB, TSC22D3, BBS10, FNBP1L, ABCA1, VEGFC, FLNB, DIXDC1, CCN2, JUN, SLC44A1, S1PR3, PTK2B, ZHX3, RIC1, RHOB, FGF5, HEG1, KCNB1, CMKLR2, NEDD9, MT1E, ARL4A, NAMPT, COBLL1, TEK, UBR4, SLC7A2, BCL3, KNSTRN, PLCE1, TENT5B, IKZF2, RGS3, PRKAG2, TEX2, PIK3C2A, WBP1L, SLC16A12, SYNM, TENT4B, CARMIL1, NFE2L2, UGP2, RAB11FIP1, AOX1, POU2F2, NFKBIA, IFIT2, SH3RF3, BDNF, SVEP1, GPC4, TRIM13, CRISPLD2, IFNGR1, KDR, SHROOM3, NCOA3, CCBE1, TGFBR3, PIK3R1, TENM3, CEMIP, RDH10, IL1B, HIPK2, JPH2, IL1R1, TJP1, KLF15, GPRC5A, CLDN11, DRAM1, SEPTIN11, AFF3, SORT1, NFIA, CDCP1, SH3PXD2B, NPR3, TMEM200A, FLVCR2, MAOA, MAP2K3, RARB, DUSP5, ERFE, CEMIP2, IER3, ATP10A, RGCC, PDE4B, PKP2, APPL2, DUSP10, REV3L, BHLHE40, FIBIN, FAM199X, MT1X, LIF, ELF1, F2R, PER1, ZC3H12C, GADD45B, HBEGF, TENT5C, MCTP1, RGS4, PLXNA2, ALOX15B, ZFP36, SLC38A2, ITGA5, VASN, ZHX1, JAK2, TNFAIP2, RNF144A, DEPP1, FPR1, CDKN2B, FZD6, ANGPTL4, MCHR1, AHNAK, ARL4C, HAS2, CCN4, ZFHX3, UBR3, PPME1, USP53, GATA6, ERRFI1, ITSN1, AKAP13, ROCK1, EGR1, UHMK1, DNAJC6, MIOS, SORBS1, IL11, ELL2, HPS5, NUDT4
Column: iovs-67-2-13_s003.xlsx-SuppTable40_TM6Hrs_HighConfDEGs-ID

Genes (245): IL11, PER1, SEC14L2, VEGFA, TNFRSF12A, SVEP1, IRAK3, AMMECR1, CLDN1, DNAJC6, CLDN11, SLC19A2, SLC4A7, CRISPLD2, TENT5C, DIXDC1, DUSP10, FPR1, IL1B, ATP8B1, ARMC8, MT1E, RASL11A, IL1R1, KCNB1, GPC4, CCL2, MYPN, RDH10, BBS10, IFIT2, TNFAIP2, SUSD6, ALCAM, VCAM1, PXYLP1, CARMIL1, PIK3C2A, PCDH10, FBXO32, PPME1, KRT18, FOXO3, CERS6, IMPA2, PKP2, RHOB, PDK4, TMEM200A, CMKLR2, SETBP1, ANGPTL4, KNSTRN, TACC1, VASN, PDE4B, AFF3, SHROOM3, CBR3, SH3PXD2B, RARB, IL6ST, PTX3, ABCD2, RNF144A, FAM124A, TNFRSF11B, TENT4B, PITPNM2, KLF15, ERRFI1, APPL2, FAM199X, SORT1, PIK3R3, SYNM, ARID1A, TEAD1, SORBS1, AKAP13, ASAP2, ABCA1, SLC2A3, FLNB, HBEGF, KLF9, FNBP1L, ARHGAP26, GATA6, JPH2, BDNF, NR1D1, FOSL1, ZFHX3, CCBE1, SORBS2, NUDT4, ITGA5, AOX1, TGFBR3, EGR1, HEG1, TENT5B, TEX2, PLK2, ZFP36, CCL7, UHMK1, JUN, AHNAK, WBP1L, NGF, ZHX3, CCN4, DCUN1D3, MAP2K3, ROCK1, NAMPT, PFKFB3, MAOA, IER3, NPR3, FZD6, MYO10, GADD45B, ALOX15B, CCN2, PLPP3, THBD, CDC42EP1, PRKAG2, CDCP1, ELF1, EPGN, GPR63, HIPK2, NEXN, FLVCR2, RGCC, JAK2, FOXO1, ACSL1, RGS4, SSB, UBR3, PLXNA2, EVA1A, SLC38A2, ERFE, F2R, RNF115, TEK, ABHD2, USP53, LONRF2, SLC16A12, ZHX1, TIPE3, KLHL4, TSLP, TRIM13, NT5DC3, UBR4, MT1X, MOB3B, STC1, KLF7, HAS2, RASAL2, DUSP5, GPRC5A, ARL4C, BHLHE40, NFIA, CEMIP, TSC22D3, CHSY1, SOD2, AGFG2, S1PR3, TENM3, PTK2B, DGKH, REPS2, TOM1L2, TJP1, RAB11FIP1, BMP2, SLC7A2, NEDD9, CEMIP2, MCTP1, NFE2L2, RGMB, CACNB2, WNT5A, PITPNC1, ANKRD6, RGS3, KDR, LIF, DEPP1, TLE4, MIOS, VEGFC, COBLL1, FIBIN, DUSP6, FKBP5, IL6, GAB1, HPS5, BCL3, GARRE1, SH3RF3, TNFRSF21, ATP10A, ARL4A, MCHR1, ROR1, CDKN2B, REV3L, NAV2, IFNGR1, YPEL2, UGP2, FGF5, SLC44A1, ITSN1, PISD, IKZF2, LMCD1, ZC3H12C, DRAM1, RIC1, ELL2, NCOA3, PIK3R1, GNB4, FBXL3, IRS2, PLCE1, NFKBIA, FAM222B, POU2F2
Column: iovs-67-2-13_s003.xlsx-SuppTable40_TM6Hrs_HighConfDEGs-external_gene_name

Genes (199): IER3, TOM1L2, FKBP5, SORT1, PFKFB3, HIPK2, SH3PXD2B, ITSN1, IRS2, DUSP5, DCUN1D3, HAS2, TENT5C, BMP2, RNF144A, NT5DC3, KLF9, JPH2, ARL4A, TIPE3, RASAL2, SEPTIN11, ALOX15B, RGCC, ANKRD6, RGS4, NPR3, ITGA5, AHNAK, TENT5B, TSLP, TNFAIP2, IMPA2, LIF, SHROOM3, CBR3, THBD, PER1, SLC7A2, SORBS1, GAB1, FOXO3, PDK4, RGMB, JAK2, SLC16A12, TSC22D3, PRKAG2, RIC1, NFKBIA, ANGPTL4, IL11, KRT18, CLDN11, POU2F2, VCAM1, CDKN2B, PXYLP1, DEPP1, PKP2, FOXO1, AGFG2, CDCP1, SLC2A3, MYO10, FOSL1, ASAP2, CERS6, ELL2, TEX2, AKAP13, CRISPLD2, MYPN, NCOA3, TEK, VEGFC, PLXNA2, APPL2, FZD6, CEMIP, EVA1A, ACSL1, GPRC5A, GADD45B, MIOS, DRAM1, CMKLR2, TNFRSF12A, F2R, FBXO32, SLC19A2, PITPNC1, IL6, KCNB1, KLF15, ZC3H12C, MT1X, ATP10A, RARB, PDE4B, NAV2, VEGFA, AOX1, ARMC8, CCBE1, BHLHE40, NGF, NEXN, GPR63, HBEGF, SSB, PLCE1, NEDD9, PIK3C2A, ELF1, IKZF2, DIXDC1, GNB4, SEC14L2, FGF5, CCL2, IFNGR1, BCL3, TRIM13, TMEM200A, EPGN, ARL4C, IL1R1, SH3RF3, ERRFI1, GARRE1, SORBS2, CCL7, CACNB2, MAOA, WBP1L, IFIT2, TNFRSF11B, PIK3R1, BDNF, ATP8B1, REPS2, ZFP36, RAB11FIP1, FLVCR2, NFE2L2, WNT5A, RASL11A, NFIA, DUSP6, SETBP1, PLPP3, KNSTRN, FPR1, PTK2B, TNFRSF21, SLC44A1, CARMIL1, PIK3R3, PLK2, FIBIN, AMMECR1, S1PR3, MAP2K3, IL1B, ZFHX3, MCTP1, YPEL2, UGP2, HPS5, MOB3B, SLC4A7, RDH10, KLF7, FAM222B, ROCK1, JUN, REV3L, TGFBR3, TACC1, ALCAM, SLC38A2, ZHX3, ROR1, IRAK3, PISD, CCN4, RGS3, CLDN1, MT1E, HEG1, USP53, KDR, BBS10, DUSP10, GATA6, CCN2, ARHGAP26, SUSD6
Column: iovs-67-2-13_s003.xlsx-SuppTable62_Comm_TM_SC_6Hrs-ID

Genes (31): PER1, RGS2, SOX9, DEPP1, KLF6, ARL4A, EGR3, FOS, RHOB, PIM1, ERRFI1, ZFP36, PMAIP1, CXCL2, FOSL1, TSC22D3, DUSP5, MT2A, HES1, NEDD9, KLF9, PDK4, PKDCC, PLK2, LIF, KLF10, PNRC1, NFKBIZ, NFKBIA, TNFAIP3, IL6
Column: iovs-67-2-13_s003.xlsx-SuppTable63_TM1Hr_HighConf_DEGs-ID; iovs-67-2-13_s003.xlsx-SuppTable63_TM1Hr_HighConf_DEGs-external_gene_name

Genes (54): ANKRD1, SLC19A2, MT1E, ARL4A, ZFAND5, JUN, GLUL, ID4, ANGPTL4, NNMT, GDF15, LIF, SERPINA3, SNAI2, ZFP36L2, IER2, SMAD7, KLF9, MT2A, FOSL1, SOCS3, DUSP5, PNRC1, KLF6, BHLHE40, TSC22D3, MT1X, NFKBIZ, KCNE4, FOSB, MIDN, DDIT4, SLC2A3, KLF10, SGK1, RASL11B, SLC38A2, HES1, DNAJB4, PLK2, PMAIP1, KRTAP1-5, VMP1, ERRFI1, DEPP1, ALDH1B1, TNFAIP3, TRIB1, ITPKC, IRF1, IER3, RHOB, ADAMTS1, PTX3
Column: iovs-67-2-13_s003.xlsx-SuppTable65_SC1Hr_HighConf_DEGs-ID; iovs-67-2-13_s003.xlsx-SuppTable65_SC1Hr_HighConf_DEGs-ensembl_gene_id

Genes (55): DEPP1, TXNIP, KLF6, HES1, VMP1, GLUL, NNMT, SNAI2, LIF, ID4, IRF1, PMAIP1, FOSB, IER2, TNFAIP3, KLF10, DDIT4, KLF9, SLC2A3, KRTAP1-5, PTX3, ZFAND5, SOCS3, MIDN, RASL11B, ANGPTL4, MT2A, ERRFI1, TRIB1, ANKRD1, SERPINA3, RHOB, ZFP36L2, BHLHE40, KCNE4, PLK2, SMAD7, ARL4A, SLC38A2, GDF15, NFKBIZ, PNRC1, IER3, MT1E, MT1X, ALDH1B1, JUN, SGK1, TSC22D3, DNAJB4, ADAMTS1, FOSL1, DUSP5, ITPKC, SLC19A2
Column: iovs-67-2-13_s003.xlsx-SuppTable65_SC1Hr_HighConf_DEGs-external_gene_name

Genes (18): PNRC1, RHOB, MT2A, NFKBIZ, PMAIP1, KLF10, DUSP5, DEPP1, FOSL1, LIF, ARL4A, TNFAIP3, KLF9, TSC22D3, KLF6, HES1, ERRFI1, PLK2
Column: iovs-67-2-13_s003.xlsx-SuppTable67_Common_TM_SC_1Hr-ID; iovs-67-2-13_s003.xlsx-SuppTable67_Common_TM_SC_1Hr-external_gene_name

Genes (17): FMOD, RARRES1, CHI3L1, TMEFF2, CEMIP, NELL2, PDPN, IGFBP2, ANGPTL7, MYOC, NEB, CYTL1, BAMBI, PPP1R1B, RSPO4, FABP4, MGP
Column: iovs-67-2-13_s003.xlsx-SuppTable82_TM_MarkerExpression-Gene_ID

Paper: PMC12882097 (part 2 of 3)
